Paper: PMC5845355
Gene lists read by software from the paper's tables and supplementary files (Rummagene). Names were converted to human gene symbols, whatever the organism studied; row order is not kept.

Column: 12935_2018_Article_533.nxml--Regulator
Caption: of FBP1 were also shown to explain the loss of FBPase in cancer (Table **2**)  Regulation of aberrant expression of FBP1 in cancerLSD1NF-kappaBNPM1Snail-G9a-Dnmt1ZEB1HDAC1/2Copy number lossTRIM28
Genes (5): TRIM28, ZEB1, KDM1A, NPM1, NFKB1
